Paper: PMC12891303
Source: Rummagene, which extracts columns of genes from supplementary tables. Genes are given as human symbols even where the study used another organism, and not in the table's order.

Column: 12672_2026_4440_MOESM2_ESM.xlsx-Table1-Table_S1_Risk_coefficients_for_each_gene
Genes (6): SLIT2, SERPINF1, ECM1, RECK, DDR2, HSPG2
